Paper: PMC3335176
Gene lists read by software from the paper's tables and supplementary files (Rummagene). Names were converted to human gene symbols, whatever the organism studied; row order is not kept.

Column: CFG2012-328049.pdf-6-Unnamed_0; CFG2012-328049.nxml--Gene; CFG2012-328049.nxml--Unnamed_0
Caption: and the codon usage of the skipper mt genome are shown in the Tables **5**  Amino acid composition of the mt genome of the skipper. Start codons and stop codons were excluded in total codon countsND2COICOIIATP8ATP6COIIIND1CytbND6ND4LND4ND5ND3Total
Genes (12): MT-ND1, MT-CO3, MT-CO1, MT-CO2, MT-ND3, MT-ATP8, MT-ND5, MT-ATP6, MT-ND6, MT-ND4L, MT-ND2, MT-ND4
